Source: Rummagene, which extracts columns of genes from supplementary tables. Genes are given as human symbols even where the study used another organism, and not in the table's order.

Genes (639): ABCB4, ABCG4, ACACA, ACACB, ACOXL, ACSBG1, ACTA1, ADAM12, ADAMTS1, ADGRV1, ADORA2A, ADRB1, AGRN, AIM2, AKAP13, AKAP8, ALDH1L1, ALOXE3, ALPK2, AMPD1, ANGPTL4, ANKRD13C, ANKRD22, ANKRD36, ANKUB1, ANO7, APC, APC2, APOB, APOBEC2, APOBEC3G, APOH, ARAP1, ARHGEF17, ARHGEF18, ARMC10, ATAD5, ATM, ATP11A, ATP13A2, ATP13A4, ATP6V0E2, AVIL, AVPR1A, B3GALT4, B4GALNT2, BARHL2, BCL11A, BDNF, BEND3, BEST2, BIVM-ERCC5, BLK, BMP6, BNC1, BRAT1, C10orf105, C10orf90, C11orf71, C16orf82, C16orf96, C6orf118, CACNA1H, CALB1, CAMSAP1, CAPG, CASKIN1, CASP1, CASP8AP2, CCDC150, CCDC158, CCDC51, CCDC85A, CDH24, CDH8, CDK18, CDRT15, CDSN, CEL, CELF6, CEP43, CEP57, CERKL, CFAP410, CFAP52, CFB, CGNL1, CHD3, CHEK2, CHL1, CHMP1B, CHRNA5, CHTF18, CLK2, CLTCL1, CMYA5, CNBD2, COA1, COG6, COL28A1, CORO1B, CPB1, CPEB2, CPSF3, CR1L, CRACDL, CRHR2, CRTC1, CRTC2, CSMD3, CTU1, CUBN, CUL7, CUL9, CYP4F12, DDX39A, DEUP1, DHRS4L2, DHX34, DIP2C, DLEC1, DMAC2, DMRT3, DMXL1, DNA2, DNAAF10, DNAH1, DNAH10, DNAH17, DNAH5, DOCK5, DOCK6, DOCK8, DOCK9, DOK2, DOP1B, DPP10, DPP7, DTX2, DUSP2, E4F1, EDN2, EEF1D, EIF2AK3, ELFN2, ENG, ENPP4, EP300, EP400, EPDR1, EPHA2, EPPK1, ERBB2, ERI2, ERICH3, ESR2, ETV6, EVC2, EZR, FAM151A, FAM209B, FAM3C, FASTKD4, FAT2, FAT3, FBH1, FBN1, FBXL12, FBXW7, FCER2, FCGR2B, FCGR2C, FCN2, FCRL6, FFAR1, FGF11, FGF21, FGL1, FLG, FLVCR2, FMN2, FOLR3, FRA10AC1, FRY, FTCD, FUS, FUT6, GADL1, GALNT9, GATA3, GGN, GLUD2, GNAS, GNPTAB, GPR176, GPRC5C, GPX4, GREB1, GRIK4, GRIN3A, GRK7, GTF3C1, GTPBP2, H1-4, H2AC6, H2BC13, HABP2, HBP1, HDAC6, HDGF, HEATR1, HEATR4, HECTD3, HELZ2, HGH1, HIVEP3, HK2, HLA-A, HLA-DRB1, HLA-G, HMCN1, HORMAD1, HOXC11, HSF2BP, HSPA2, HSPB6, HSPH1, HTRA1, HVCN1, IFT172, IL17D, IL6ST, INHBE, INPP4A, INPP5J, IPO11, IQGAP3, IRF4, IRGC, IRX4, ITGA2, ITGA4, ITGAE, ITGAV, ITGB4, ITPR1, ITPRID1, IVL, JAG2, JPH3, JUP, KBTBD3, KCNK10, KCNK5, KCNT1, KDM6B, KIAA1217, KIF15, KIF1C, KIF25, KIFC2, KIR2DL1, KIR3DL2, KIR3DL3, KLHL1, KRAS, KRT37, KRTAP10-7, KRTAP19-6, KRTAP26-1, KSR2, LAMA3, LBP, LCA5L, LCOR, LCT, LGALS16, LIF, LILRA6, LIPE, LMNB1, LMO7, LMOD1, LONRF2, LPA, LPP, LRIG2, LRP12, LRP1B, LRP2, LRP5, LRRC4B, LRRC74A, LRRIQ1, LRRTM4, LRTM3, LYVE1, MACF1, MAGEC1, MANBA, MAP2K3, MAP4, MARK4, MAST3, MBD6, MBOAT7, MCUB, MED13L, MEF2A, MEGF8, MERTK, MINDY2, MLXIP, MMP16, MMP25, MMS19, MORN4, MPHOSPH9, MRI1, MTERF3, MTX3, MUC3A, MUC4, MUC5AC, MYBBP1A, MYH15, MYH2, MYH7B, MYLIP, MYO15A, MYO16, MYO6, MYO7B, NACA, NBEAL2, NCAM1, NCDN, NDUFB3, NDUFS3, NEB, NECAP2, NEFM, NFKBID, NISCH, NKX1-1, NKX3-2, NLRP4, NOTCH3, NPAT, NTAN1, NUP133, NUP62, NUTM2F, OBSL1, ODF2L, OLIG2, OPLAH, OR10G7, OR10H1, OR12D2, OR14C36, OR2A5, OR4C45, OR4D9, OR51A2, OR51S1, OR52L1, OR6K2, OR8D2, OR8D4, OR9I1, PABPC3, PACSIN3, PAPLN, PCBP4, PCDH17, PCDH8, PCDHA1, PCDHA13, PCDHA5, PCDHA7, PCDHB11, PCDHB16, PCDHB6, PCK2, PCNT, PDE1B, PDE1C, PDE3B, PDE4B, PDLIM5, PERM1, PGAP1, PHACTR1, PHC3, PHTF2, PIEZO2, PIK3AP1, PIK3C2B, PIM3, PITPNB, PKD1L1, PKLR, PKP3, PLEC, PLIN4, PLXND1, PM20D1, PMVK, PNLIPRP3, POGLUT3, POLQ, POLR2L, POLR3A, PON3, PPAN-P2RY11, PPM1M, PPP1R3A, PPP1R3G, PRB1, PRB2, PRB3, PREX1, PRG4, PRP4K, PRR13, PRSS36, PSMB11, PSMD2, PSMG2, PTCH1, PTGER2, PTPN13, PTPRE, PTPRR, QRICH1, RAB11FIP1, RAB42, RADIL, RAI14, RALGDS, RBFOX1, RBMXL3, RECQL4, REG3G, RELCH, REPIN1, RETREG2, RFC1, RFWD3, RGS12, RGS19, RGS20, RHBDD1, RIPOR1, RIPOR3, RNF149, RNF213, RRAS, RRP15, RSBN1, RTKN2, RUNDC1, RYR2, SANBR, SARM1, SASH1, SCAF4, SCRIB, SCUBE1, SCX, SCYL3, SDF4, SDS, SEC16A, SEC24D, SEC31A, SERPINE2, SFTPD, SH3RF3, SHD, SHISA9, SHROOM1, SIK3, SIPA1L3, SIRT4, SIX4, SLC12A1, SLC16A13, SLC22A4, SLC25A12, SLC25A19, SLC25A44, SLC27A1, SLC2A10, SLC2A12, SLC30A9, SLC34A2, SLC35F6, SLC43A2, SLC44A4, SLC46A2, SLC5A6, SLC6A5, SLC7A13, SLC9A8, SLITRK5, SMAD4, SMPD3, SMYD1, SNRPN, SNX29, SNX4, SORBS1, SORL1, SPARCL1, SPATA13, SPATS2, SPEF2, SPEG, SPEM2, SPG7, SPMIP7, SPNS2, SPON2, SPRED2, SPTBN5, SRFBP1, SRGAP3, SSRP1, STAC3, STK31, STX7, SUFU, SULT2A1, SUZ12, SYDE2, SYTL3, TACC1, TAP2, TAS2R8, TCIRG1, TCN2, TCTN2, TET1, TF, TGM1, TGM7, TIAM2, TLE1, TLE2, TLN1, TLR10, TMC8, TMEM141, TMEM182, TMEM230, TMEM44, TMPRSS11B, TNFRSF13B, TNIP1, TNK2, TNN, TOGARAM2, TOP3A, TOX, TPD52, TPO, TPTE, TRAPPC2L, TRIM55, TRPM3, TRPS1, TTC7A, TTLL3, TTN, TUBA1B, TULP2, TXNDC11, TXNDC2, TXNRD2, UBE3B, UBE4A, UGP2, ULBP3, ULK1, USP24, USP4, USP42, USP43, USP44, VARS1, VGLL4, VPS33B, VSIG10, VSNL1, VWF, WASF3, WDR47, WDR81, WDR90, WIPF3, XPNPEP2, YAP1, ZAP70, ZBTB21, ZC3H6, ZC3H7A, ZFP64, ZGRF1, ZIC3, ZMYM6, ZMYND10, ZNF225, ZNF23, ZNF267, ZNF333, ZNF496, ZNF544, ZNF571, ZNF585B, ZNF587, ZNF608, ZNF624, ZNF627, ZNF644, ZNF646, ZNF717, ZNF718, ZNF776, ZNF804A, ZNF808, ZNF827, ZNF831, ZNF837, ZNF845, ZNF875, ZSCAN22, ZXDB
Column: 13073_2019_654_MOESM2_ESM.xlsx-HROC39_tsv-gene_name

Genes (961): ABCA7, ABCA8, ABCC10, ABCC6, ABCC9, ABCG4, ABL2, ACACB, ACAN, ACCSL, ACIN1, ACOT9, ACSL3, ACSM2A, ACSM4, ACTB, ADAMTS17, ADAMTS18, ADAMTS19, ADGRL2, ADGRL3, ADIPOR1, AFDN, AGBL1, AGRN, AGT, AHNAK, AHNAK2, AK5, AK8, AKAP13, ALAS1, ALDH5A1, ALDOC, ALKBH8, ALMS1, ALOX15, ALPI, ALPK1, ALX1, AMOT, AMOTL1, AMPD1, ANGPTL1, ANK3, ANKRD34C, ANKRD44, ANKRD60, ANO2, ANO6, AOC2, AP2A2, APC, APOA4, AR, ARFGEF3, ARG1, ARHGAP4, ARHGEF28, ARHGEF6, ARHGEF7, ARID3B, ARMC5, ARMCX2, ARPC1A, ARRDC5, ARSD, ASGR2, ASIC4, ASS1, ASTN1, ASXL3, ATAD3A, ATF7IP2, ATOH1, ATP13A1, ATP1A2, ATP2C1, ATP7B, ATP8A2, ATXN3, AUTS2, AXL, B3GAT1, BAAT, BACH1, BAG3, BARD1, BAZ2A, BBS4, BCAP29, BCKDHA, BCL7A, BCL9L, BDP1, BFAR, BFSP2, BHLHE22, BLTP3A, BMP2K, BMP3, BOLL, BPI, BPIFB4, BRAF, BRCA2, BRD3, BRSK2, C16orf96, C19orf18, C1orf116, C1orf87, C1orf94, C2CD4A, C2CD5, C8orf33, CA11, CABP7, CACTIN, CALN1, CAMTA1, CAPN15, CARMIL2, CASP8, CATSPERT, CBX6, CCDC116, CCDC117, CCDC120, CCDC13, CCDC141, CCDC154, CCDC172, CCDC182, CCDC62, CCDC88B, CCNA2, CCSER2, CD109, CD200R1, CD36, CDC23, CDC42BPB, CDH10, CDH16, CDH18, CDH26, CDKL5, CEL, CELF6, CELSR2, CEP164, CEP295, CEP350, CEP68, CFAP107, CFAP157, CFAP57, CFAP70, CFHR4, CGRRF1, CHD5, CHD6, CHD9, CHIA, CHRNE, CHST3, CHTF18, CHUK, CILP2, CIMIP2A, CLCA1, CLCN1, CLCN4, CLDN23, CLEC12A, CLK3, CLPB, CLPX, CNNM1, CNTF, COG1, COL12A1, COL4A1, COL6A6, COQ2, COX7A1, CPSF2, CPT1A, CPXM1, CPZ, CR2, CRB2, CRHBP, CRYBG2, CRYBG3, CSF2RB, CSN3, CSNK1G1, CTDSPL, CUBN, CUX2, CYB5R4, CYP11A1, CYP1A1, CYP2B6, CZIB, DACH2, DAG1, DAZAP2, DCAF7, DCXR, DDHD2, DDIAS, DDR1, DDX41, DDX51, DEAF1, DEMA1, DENND2B, DENND2D, DENND4B, DGKK, DHDH, DIDO1, DIP2B, DISP1, DLD, DLGAP3, DLX6, DMD, DMXL1, DNAAF2, DNAH17, DNAH5, DNHD1, DNMBP, DOCK4, DOK7, DPY19L4, DRAXIN, DRC7, DROSHA, DUSP6, DYRK3, DYSF, DZIP1L, E2F1, EFNA4, EGF, EGFLAM, ELAPOR2, ELK3, EMC9, EN1, ENPP6, EP300, EPB41L3, EPCAM, EPHA2, EPHA8, EPHB1, EPHB4, EPO, EPPK1, ERAP2, ERBB4, ERCC6, ERF, ERG, ERI2, ERMAP, ESPN, ESRP2, ETV3, ETV6, EVA1C, EVC, EVC2, EVPL, EXOSC10, EXTL3, F13B, F3, FAAP100, FADS6, FAM120A, FAM120B, FAM133A, FAM181A, FAM47C, FAM76B, FAM78A, FANCE, FANCI, FANCM, FASTKD5, FAT4, FAXDC2, FBN1, FBN3, FBP1, FBXL14, FBXL16, FBXO10, FBXO34, FBXO40, FCAR, FCER1A, FCER2, FCGBP, FCGRT, FCRL4, FDXR, FFAR3, FGA, FGD5, FGD6, FGF4, FHAD1, FLG, FMN2, FOXC2, FOXF2, FOXK2, FOXN4, FOXP3, FPR3, FRAS1, FREM2, FSD2, FSIP2, FSTL4, FYB2, FYCO1, GAB3, GABRA1, GABRR2, GAGE10, GALC, GALNT12, GATAD1, GCM2, GGT7, GHR, GHSR, GJA10, GLB1L, GLG1, GLOD5, GNAO1, GNB1, GOLGA5, GORASP1, GPC1, GPR143, GPR158, GPR26, GPR37L1, GPR50, GPR88, GRHL1, GRIA4, GRIK1, GRIN2C, GRIN3B, GRK3, GSE1, GTPBP4, GYS1, H2BC26, HACD2, HAO1, HEATR3, HELZ, HEPACAM, HEPHL1, HERC1, HIPK4, HLCS, HMCN2, HOXD10, HS1BP3, HS3ST3A1, HSD17B12, HSF4, HSPA12A, HSPA9, HSPB1, HUWE1, IARS1, ICE1, IDUA, IGFN1, IGSF1, IGSF9, IL1RAPL2, IMPG2, IPO8, IQCF3, IRS2, IRX4, ITGA1, ITGA7, ITGA9, ITGBL1, ITIH3, ITPR3, ITSN1, JADE2, JMJD7-PLA2G4B, JPH1, JPH2, JPH3, JSRP1, KAT6B, KBTBD6, KCNH8, KCNK16, KCNN3, KCNQ2, KCNRG, KEL, KHK, KIAA1217, KIAA1586, KIF15, KIF17, KIF19, KIF20A, KIF23, KIF26A, KIF26B, KIF27, KLF1, KLF5, KLHDC7B, KLHL7, KMT2C, KMT2D, KRT10, KRT13, KRT33A, KRT85, LAMA3, LBX2, LCOR, LDB3, LENG8, LGALS16, LHX9, LIPE, LMLN, LMNTD2, LRCH3, LRIT2, LRP6, LRRC27, LRRC37A3, LRRC4C, LRRC56, LRRC7, LRRIQ4, LRRK1, LRWD1, LURAP1L, LUZP2, LVRN, LY6E, LYSMD1, LYZL1, MACF1, MAGEB3, MAGEE2, MAGI1, MALSU1, MAMDC4, MAML3, MAP3K10, MAP7D1, MAP7D2, MAPK15, MAPRE3, MARCHF10, MATK, MATR3, MAVS, MCF2L, MCM7, MDGA2, MECR, MED30, MEF2C, MEFV, MEOX2, MIA2, MINDY3, MINK1, MIS18BP1, MISP3, MKI67, MMP9, MOGS, MPI, MPP3, MROH5, MROH7, MRPL34, MRPS5, MSLN, MSRA, MTCL2, MTNAP1, MTUS2, MUC16, MUC17, MUC22, MUC3A, MUC5AC, MUC5B, MUC7, MUS81, MVD, MXRA5, MXRA8, MYBBP1A, MYBPC2, MYH6, MYH9, MYO1D, MYO1E, MYOM1, MYT1, N4BP2L2, NAA35, NAE1, NAT10, NAV2, NBEA, NBEAL2, NCKAP5, NEB, NEFM, NELFB, NEURL1B, NFATC2, NFATC4, NHS, NID2, NIM1K, NKD2, NKX6-1, NLRP12, NOBOX, NOVA1, NPC1L1, NPHP4, NPHS2, NPR1, NPSR1, NPVF, NR2C1, NR5A2, NRXN1, NSUN4, NUCB1, NUDT19, NUMBL, NUP205, OBSCN, OC90, OPRL1, OR10AG1, OR10J1, OR13C9, OR14I1, OR1S1, OR2A25, OR2B11, OR2D2, OR2T3, OR2T35, OR4C16, OR4C45, OR52E8, OR5D18, OR5F1, OR6N1, OR6N2, OR8B3, OR8G5, OR9Q1, OSBPL9, OSR1, OTOG, OTUD7B, PACRG, PARD3, PARD6B, PASD1, PAWR, PAX8, PCDH10, PCDH11X, PCDH12, PCDHA7, PCDHB10, PCDHB12, PCDHB4, PCDHGA8, PCDHGB2, PCF11, PCGF6, PCK2, PDE11A, PDE1B, PDE4A, PDHX, PDIA2, PDK1, PDZD2, PEG3, PER3, PEX12, PGAP4, PGLS, PGM2, PHACTR4, PHKA2, PHYH, PI16, PIEZO1, PIK3CA, PKD1, PKLR, PKP1, PLA2G2D, PLEKHA6, PLEKHG1, PLEKHG4, PLIN2, PLXNA4, POFUT1, POLN, POLQ, POU2AF1, POU2F1, PPAN-P2RY11, PPFIA2, PPP1R26, PPP1R3A, PPP1R7, PPP2R2B, PPP3CC, PRAMEF12, PRDM15, PRDM16, PRDX5, PREX2, PRKCE, PRKCI, PROM2, PRRT4, PSAP, PSG3, PTCHD4, PTGR1, PTPN23, PTPRD, PTPRG, PTPRM, PTPRT, PXK, PZP, QSOX2, RABEP1, RAI2, RASGRP4, RASSF10, RASSF2, RASSF7, RBL2, RBM25, RBMXL3, RBPMS2, RCOR2, RECQL4, RELN, REM2, REPS1, RERGL, RGS19, RGS3, RGSL1, RHBG, RHO, RIC3, RIMBP2, RIOX1, RLN2, RNF111, RNF113B, RNF123, RNF212, RNF213, RNFT2, ROBO3, RPS3A, RRBP1, RUSC1, RYR1, S1PR5, SACK1E, SACK1H, SACS, SALL1, SALL4, SAMD11, SAMD4A, SAMD9L, SANBR, SAXO2, SCAF11, SCAND3, SCN10A, SCN1A, SCNN1D, SDK1, SELENOO, SEMA5B, SEMA7A, SEPTIN5, SERPINA7, SFTPB, SFTPD, SGIP1, SH3TC1, SHANK3, SHCBP1, SHLD2, SHOC1, SIGLEC5, SIRAL2, SIRPB1, SIRT7, SKIC2, SKOR2, SLC12A5, SLC13A1, SLC25A1, SLC26A4, SLC26A9, SLC2A6, SLC34A1, SLC35A3, SLC38A4, SLC39A10, SLC39A12, SLC47A2, SLC5A6, SLC6A12, SLC7A11, SLC7A3, SLC7A6OS, SLC8A3, SLC9A8, SLFN11, SMAD4, SMIM1, SMO, SOAT1, SORBS2, SOX17, SPATC1, SPEG, SPEN, SPG11, SPMIP4, SPMIP9, SPON2, SPTAN1, SPTLC3, SRBD1, SRRM5, SSTR3, SSTR5, STAP1, STARD3NL, SUPT20HL1, SUSD2, SVEP1, SVIL, SYBU, SYCP2, SYF2, SYNE2, SYPL1, TACR3, TAF1C, TAF6, TAGLN, TAMALIN, TANC1, TANGO6, TASL, TBPL2, TCEAL6, TCF3, TCHHL1, TEAD2, TECTA, TESK2, TEX11, TEX261, TEX36, TFCP2, TG, TGFBR2, TGIF2LX, TGM6, THSD4, TICRR, TIPE3, TKTL1, TKTL2, TLE6, TLL1, TLR10, TLR5, TM9SF1, TMC8, TMCC3, TMED2, TMEM126A, TMEM132D, TMEM132E, TMEM266, TMEM31, TMEM67, TMEM81, TMEM8B, TMPRSS3, TMPRSS9, TNFRSF9, TNN, TNPO2, TNS3, TNXB, TOB1, TONSL, TOP6BL, TP53, TP63, TPPP2, TPST2, TRAF3IP2, TRAPPC3, TRAPPC9, TRIM24, TRIM33, TRIM41, TRIM64B, TRPC4, TRPM2, TRPM4, TRRAP, TSLIG3A, TSNAXIP1, TSPAN4, TSR2, TTC14, TTC27, TTN, TUB, TUBA3D, TUBGCP6, TXNRD2, TYW1B, UBA3, UFC1, UGT2B7, UGT3A1, ULK1, UQCRB, USH1C, USH2A, USP29, USP42, UTP20, UTP25, VANGL2, VAV2, VCAN, VILL, VMA22, VPS53, VWA5A, WDFY3, WDR17, WDR33, WDR72, WDR76, WDR87, WEE2, WFDC6, WIPI1, WRN, WSCD1, XKR7, XYLT1, YJU2B, YOD1, YTHDF1, ZBED6, ZBED8, ZBTB3, ZBTB32, ZBTB41, ZC3H7B, ZDBF2, ZFHX3, ZFP14, ZFP36L2, ZFTRAF1, ZFYVE26, ZFYVE9, ZKSCAN1, ZKSCAN7, ZMYM4, ZNF114, ZNF207, ZNF251, ZNF253, ZNF282, ZNF304, ZNF317, ZNF341, ZNF354B, ZNF407, ZNF423, ZNF433, ZNF443, ZNF474, ZNF500, ZNF502, ZNF534, ZNF546, ZNF667, ZNF672, ZNF687, ZNF7, ZNF780B, ZNF804A, ZNF814, ZNF827, ZP2, ZSCAN18, ZSWIM6, ZSWIM9, ZXDB, ZZEF1
Column: 13073_2019_654_MOESM2_ESM.xlsx-HT29_tsv-gene_name

Genes (1514): ABCA13, ABCA3, ABCA5, ABCA6, ABCB1, ABCB4, ABCC1, ABCC5, ACADL, ACAN, ACE, ACOX3, ACSBG1, ACSF3, ACSS3, ACTR2, ACVRL1, ADAM21, ADAMDEC1, ADAMTS1, ADAMTS10, ADAMTS18, ADCY5, ADCY8, ADCYAP1R1, ADD2, ADGRB3, ADGRF1, ADGRG4, ADGRG5, ADGRG7, ADGRV1, ADK, ADRA2B, ADRA2C, ADRB2, AGBL2, AGBL3, AGGF1, AGTPBP1, AHCTF1, AHDC1, AHNAK, AHNAK2, AIP, AJM1, AKAP13, AKAP9, AKR1B10, AKR1D1, ALDH16A1, ALDH3B2, ALDH9A1, ALDOA, ALG10, ALG13, ALK, AMER3, AMHR2, AMPD3, ANAPC5, ANGPT1, ANGPTL3, ANGPTL7, ANKLE1, ANKLE2, ANKRD46, ANKRD50, ANKS1A, ANKS1B, ANO3, AP1G1, AP5B1, APC, APCDD1L, APOB, APOBEC3D, APOL6, APPL2, ARAP3, ARFGAP3, ARHGAP20, ARHGAP21, ARHGAP30, ARHGAP31, ARHGAP35, ARHGAP4, ARHGAP40, ARHGAP45, ARHGAP9, ARHGEF10, ARHGEF17, ARHGEF40, ARHGEF6, ARID3A, ARID3B, ARL14, ARMCX4, ARPC3, ARR3, ASAP1, ASB15, ASIC1, ASIC4, ASPA, ASPM, ASTL, ASXL1, ATAD2B, ATG4B, ATG7, ATIC, ATP12A, ATP13A2, ATP1A1, ATP2B2, ATP5ME, ATP7A, ATP8B3, ATPAF1, ATRX, ATXN1, ATXN2L, AURKA, AVPR1B, AXIN2, AZU1, B4GALNT2, BAX, BBS7, BCKDHB, BCL6, BCL7C, BCOR, BCORL1, BCR, BECN1, BEND4, BEST2, BEX5, BFSP2, BHMT, BHMT2, BICDL1, BMP1, BOC, BOD1L1, BRAF, BRCA1, BRD8, BRSK2, BSN, BTBD18, BTD, BTNL2, BUB1, C12orf56, C16orf96, C1orf141, C2CD5, C5orf15, C8orf33, C9, CACNA1A, CACNA1G, CACNA1H, CACNA1S, CACNA2D3, CACNB1, CADPS, CALML6, CAMK2G, CAMKV, CAMSAP2, CAND2, CANT1, CAPN14, CAPN3, CAPZA2, CARD11, CARNMT1, CASK, CASP10, CASP8, CAVIN1, CAVIN2, CBLL1, CCDC141, CCDC185, CCDC62, CCNF, CCNJ, CCR1, CCT6A, CD109, CD36, CD4, CD7, CD96, CDC42BPA, CDC42EP4, CDC5L, CDCA3, CDH19, CDH23, CDH24, CDH5, CDH8, CDHR4, CDK11B, CEL, CELSR2, CENPH, CENPO, CEP104, CEP131, CEP63, CERS3, CFAP100, CFAP46, CFAP61, CFAP65, CFH, CFTR, CHD6, CHIT1, CHKA, CHRM2, CHRNB2, CHST10, CHSY3, CIAO3, CIDEC, CIMAP1B, CIMAP2, CIMIP2A, CLBA1, CLCN4, CLEC12A, CLEC3B, CLEC4F, CLHC1, CLK3, CLTC, CLVS1, CMKLR1, CMKLR2, CMYA5, CNOT2, CNTN6, COBL, COG2, COL13A1, COL14A1, COL17A1, COL19A1, COL1A1, COL3A1, COL4A4, COL4A6, COL5A2, COL6A3, COL7A1, COQ10B, COX6C, CPAP, CPN1, CPNE7, CR1L, CRB2, CRHR2, CSF1, CSF2RB, CSMD1, CSMD2, CSMD3, CSNK1A1L, CSPG4, CTDP1, CTNNA2, CTNNB1, CTSF, CTTN, CUBN, CUX1, CWC22, CX3CR1, CYP1A1, CYP26C1, CYP27A1, CYP2S1, CYP4A11, CYTIP, D2HGDH, DACT3, DALRD3, DAPK1, DAPP1, DARS1, DBF4B, DCAF12L1, DCDC1, DCDC2B, DCHS1, DCHS2, DCLRE1A, DDIT3, DDIT4, DDX18, DDX60, DENND1C, DENND2D, DENND4A, DEPP1, DES, DGKH, DHRS7C, DHX35, DISP3, DKC1, DKK3, DLL3, DLST, DMD, DMXL2, DNAAF6, DNAH10, DNAH14, DNAH2, DNAH6, DNAI3, DNAJC13, DNAJC28, DNAJC5G, DNASE1L3, DNHD1, DNMT3A, DNMT3B, DOCK11, DOCK3, DOCK4, DOP1B, DPP7, DRC4, DRC9, DROSHA, DSCAML1, DSEL, DTNA, DUSP15, DUSP7, DUSP9, DVL3, DYNC2H1, DZIP1, E2F7, ECEL1, EEF1AKMT2, EFCAB6, EFNA2, EIF2AK1, EIF2AK3, EIF3C, EIF4G2, EIF5AL1, EIPR1, ELAPOR1, ELF4, ELFN1, ELK1, ELOVL4, ENG, ENOX1, ENOX2, ENTHD1, ENTPD8, EOLA2, EPHA3, EPN2, EPOR, EPS15L1, EPX, EPYC, ERCC6, ERCC6L, ERGIC3, ERV3-1, ESRRA, ESRRB, ESS2, ESX1, EVA1A, EXO1, EXOC1, EYA2, EYS, F2RL1, F8, FABP12, FAHD2A, FAM131A, FAM131B, FAM13A, FAM151B, FAM186B, FAM53B, FAM89A, FANCG, FARP2, FASN, FAT2, FAT3, FAT4, FBF1, FBH1, FBN1, FBN2, FBXO40, FBXO44, FBXW7, FCGBP, FCGR2A, FCGR2B, FCRL3, FCSK, FER1L5, FERMT3, FFAR1, FGD6, FGF4, FGG, FHIP2A, FHL5, FJX1, FKBP8, FLI1, FLII, FLNA, FLRT2, FMN2, FMNL2, FMR1, FN1, FNBP4, FNDC1, FNIP1, FOSL1, FOXC2, FOXRED2, FPGT-TNNI3K, FREM1, FRMD1, FRMPD3, FRZB, FSD2, FSIP2, FTO, FZD10, FZD4, GABRB2, GALC, GALNT10, GAMT, GAREM2, GART, GATAD2B, GBF1, GBP1, GBP5, GCM1, GDF6, GFM2, GFRA1, GFRA2, GFY, GIGYF1, GIMAP1, GINS2, GIT2, GJD4, GLG1, GLI2, GLI3, GLIS3, GLTP, GNAI2, GOLGB1, GOLM2, GP6, GPR119, GPR137C, GPR158, GPR160, GPR179, GPR27, GPR31, GPR63, GPRASP3, GPRC6A, GPT2, GRID1, GRID2IP, GRIK3, GRIN2D, GRM1, GRM5, GRTP1, GSG1, GUCA1C, HAL, HAO1, HAP1, HARS1, HAVCR2, HCK, HCRTR2, HDAC4, HDAC5, HDLBP, HECTD4, HECW1, HEMGN, HEPHL1, HFM1, HGS, HIBADH, HIF1A, HIVEP3, HLA-A, HMCN1, HMCN2, HNRNPU, HOOK2, HOXB2, HPCAL1, HSD11B1, HSD3B2, HSDL1, HSP90AA1, HSPA12B, HTR2C, HTR3D, HTR4, HYDIN, ICAM1, IDE, IDS, IFI44, IFT140, IFT172, IFT38, IGF2BP2, IGF2BP3, IGF2R, IGFN1, IGSF10, IGSF22, IHO1, IL16, IL20RA, IL26, IL5RA, IL7, ILDR1, ILDR2, IMPA1, ING1, INHBA, INPP1, INPP4A, INPP5D, INSR, INTS6L, INTS8, IPO11, IPO8, IPPK, IQCF1, IQCH, IQGAP2, IQGAP3, IQSEC2, IRAK3, IRF2BPL, IRS1, IRS2, ITGA10, ITGA2B, ITGA3, ITGAD, ITGAM, ITGAV, ITGB4, ITGB7, IZUMO1, JAK1, JAK2, JAKMIP3, JMJD4, JMY, JRK, KANK1, KANSL3, KAT7, KCNA3, KCNF1, KCNH1, KCNH7, KCNK10, KCNK12, KCNN1, KCTD15, KCTD19, KDM7A, KEL, KIAA1210, KIAA1328, KIDINS220, KIF1A, KIF20B, KIF23, KIF4A, KIF5B, KIF6, KIF7, KIFC2, KLF15, KLF8, KLHDC1, KLHDC10, KLHL6, KLK11, KLK13, KLRC1, KMT2C, KMT2E, KNDC1, KRT13, KRT17, KRT6A, KRTAP10-12, KRTAP5-5, KSR1, KTN1, KYNU, LACC1, LAMA2, LAMA5, LAMC1, LARP1B, LARS1, LAS1L, LATS1, LCT, LDHAL6B, LDHC, LEMD2, LENG1, LGALS12, LGALS3BP, LGI3, LGR5, LHCGR, LILRB3, LIN28B, LIPG, LMF1, LMTK2, LMX1A, LOXHD1, LPA, LPAR3, LPAR4, LPL, LRFN1, LRFN4, LRGUK, LRIG1, LRIT1, LRP1, LRP11, LRP1B, LRP2, LRRC19, LRRC34, LRRC7, LRRN1, LRRTM4, LRTM3, LTBP3, LXN, LY75-CD302, MACROD2, MAF1, MAFK, MAG, MAGEB2, MAGEB3, MAGEB4, MAGEC1, MAGED1, MAGI1, MAGI2, MAGT1, MAK, MALRD1, MAMDC2, MAMLD1, MAN1C1, MAN2B1, MAP1A, MAP1B, MAP3K1, MAP3K10, MAP3K13, MAP4K4, MAP7D2, MAPK8, MAPRE2, MAS1, MASP1, MATN3, MB21D2, MBD6, MBNL3, MBOAT1, MC3R, MDFIC, MDN1, MED12, MED13L, MEGF11, MELK, MEOX2, MESP2, METTL8, MFAP5, MGAM2, MIA2, MICAL2, MINDY1, MINK1, MIOS, MKNK1, MKX, MMP13, MMP3, MMP9, MORC1, MPDZ, MPP2, MPRIP, MRGPRX1, MROH9, MRPL10, MRPS10, MRPS22, MS4A10, MS4A3, MS4A6E, MSH2, MSN, MST1R, MTERF1, MTMR4, MTMR7, MTNR1B, MTPAP, MTSS1, MUC16, MUC3A, MUC4, MUC5AC, MUCL3, MUSK, MVK, MXD1, MYH1, MYH15, MYH2, MYO16, MYO18A, MYO1E, MYO3B, MYO5A, MYO5C, MYO7A, MYO7B, MYO9B, MYOC, MYOCD, MYOF, MYORG, MYT1, NACC2, NALCN, NAV3, NBEA, NBEAL1, NCKAP5L, NCOR1, NCOR2, NDUFB1, NEB, NEBL, NEK3, NEK5, NEK9, NELL1, NES, NEXMIF, NF1, NFAT5, NFATC4, NFKBIE, NFX1, NHS, NHSL2, NIN, NKRF, NKX2-3, NLGN2, NLGN4X, NLRC3, NLRC5, NLRP11, NLRP12, NLRP2, NLRP3, NLRP5, NLRX1, NME8, NOAZFP, NOP16, NOTCH1, NOX3, NPAP1, NPAS2, NPC1L1, NPHS1, NR3C2, NR4A3, NRAP, NRG3, NRIP1, NRP2, NRXN1, NRXN2, NRXN3, NSUN2, NTRK3, NUB1, NUBP2, NUBPL, NUDT19, NUP210, NUP210L, NUP54, NUP58, NXPE2, NXPE3, OBSCN, OGFRL1, OLFML1, OPN1SW, OPRM1, OR10AD1, OR10Q1, OR10Z1, OR11H6, OR14I1, OR1A1, OR1J1, OR1N1, OR1S1, OR2G2, OR2G6, OR2L5, OR4C13, OR4C46, OR52K1, OR52K2, OR52N5, OR52R1, OR5AP2, OR5D13, OR5H15, OR5T2, OR6M1, OR6P1, OR6S1, OR7A5, OR8D1, OR9A4, OR9I1, OSBPL3, OSBPL9, OSCP1, OSR2, OSTF1, OTOG, OTOGL, OTUD1, OTUD6A, P2RY2, PABPC3, PABPC4L, PAK3, PAPLN, PAPPA, PAPPA2, PARD3, PARM1, PCARE, PCBP3, PCCB, PCDH11X, PCDH12, PCDH15, PCDHA10, PCDHA13, PCDHB12, PCDHB14, PCDHB7, PCDHGA6, PCDHGB5, PCNX1, PDCD6IP, PDCL2, PDE11A, PDE2A, PDE6D, PDE8A, PDGFRB, PDGFRL, PDZD7, PEAK1, PECR, PEX11A, PEX5L, PFKP, PGAM2, PGAP1, PGLYRP1, PGLYRP3, PHF12, PHF20, PHF8, PHKA2, PHOX2B, PI4KB, PIGQ, PIK3C2G, PIK3CD, PJVK, PKD1, PKD1L1, PKD1L3, PKD2, PKHD1L1, PKMYT1, PKN1, PKNOX2, PLAC1, PLCB3, PLCE1, PLCG1, PLCH1, PLCH2, PLCL2, PLEC, PLEKHF1, PLEKHG1, PLG, PLOD1, PLVAP, PLXNA2, PLXNA4, PLXND1, PMS1, PMS2, PNMA3, PNPLA4, PNPLA7, POGK, POGLUT2, POLA1, POLG2, POLQ, POLR2D, POLR3A, POU2F3, PPAN-P2RY11, PPEF2, PPHLN1, PPIC, PPP1R14C, PPP1R15B, PPP1R16A, PPP1R37, PPP2R3A, PPP4R3B, PPRC1, PRB1, PRB2, PRG4, PRICKLE1, PRKACA, PRKCG, PRKCQ, PRKD2, PRKDC, PRMT2IP, PRODH2, PRPF40A, PRPH, PRR22, PRRT4, PRSS12, PRUNE2, PSD, PSG2, PSMB6, PSME4, PSPC1, PTAR1, PTCH2, PTCHD4, PTER, PTGER1, PTGER4, PTGFR, PTGIS, PTK2B, PTK6, PTK7, PTPN12, PTPN18, PTPN3, PTPRD, PTPRM, PTPRR, PTPRZ1, PTX4, PUS7, PWWP2B, PYGM, RAB32, RAB34, RAB6D, RAB9A, RAD52, RALYL, RANBP3, RAPGEF6, RAPH1, RASA3, RB1, RBAK, RBL1, RBM20, RBM46, RBM6, RC3H2, RCC1L, REC114, RECK, REEP2, REG1B, RELN, RFX7, RGS17, RGS3, RGS9, RHBG, RHOXF2, RHOXF2B, RIF1, RIGI, RIMBP2, RIMKLA, RIMS2, RIPOR3, RMI2, RNF17, RNF180, RNF214, RNF6, RNPC3, RNPEPL1, ROBO4, ROS1, RP1L1, RPAP1, RPE, RPL12, RPL8, RPS15A, RPS23, RPS6KA2, RSBN1, RTL10, RTL3, RTL5, RTTN, RYR1, RYR2, RYR3, S100A2, S1PR4, SACK1E, SACS, SAFB, SAMD15, SAMD4B, SAXO5, SBF2, SCAF1, SCAF8, SCAND3, SCLT1, SCLY, SCML2, SCN10A, SCN3A, SCN9A, SCPEP1, SCRIB, SCRN2, SDK2, SEC16B, SEC24C, SEC63, SEL1L, SELENOP, SELENOT, SEMA3C, SEMA3E, SEMA6D, SEMG1, SENP7, SERPINA11, SERPINA12, SERPINB3, SERPINB4, SERPINF1, SETD1A, SF3B1, SFMBT2, SFXN4, SH2D5, SHC4, SHCBP1, SHOX2, SHPRH, SHROOM4, SIGLEC1, SIGLEC12, SIGLEC5, SIGLEC6, SIN3A, SIN3B, SIPA1L1, SIPA1L2, SIX1, SKIL, SKOR2, SKP2, SLC10A2, SLC12A3, SLC12A4, SLC13A1, SLC16A14, SLC16A3, SLC16A6, SLC17A5, SLC18B1, SLC22A12, SLC22A16, SLC26A11, SLC26A2, SLC26A9, SLC27A1, SLC27A2, SLC2A13, SLC2A4RG, SLC30A9, SLC34A2, SLC35D2, SLC35E1, SLC35F6, SLC38A12, SLC43A1, SLC49A3, SLC4A2, SLC4A3, SLC5A10, SLC5A7, SLC6A13, SLC6A5, SLC7A3, SLC8A2, SLC9A4, SLCO1A2, SLCO6A1, SLF1, SLFN11, SLFN12L, SLITRK2, SLU7, SMAD1, SMARCA2, SMC3, SMCR8, SNTG2, SNX12, SNX19, SORCS1, SOS1, SOX3, SPACA7, SPAM1, SPARC, SPARCL1, SPART, SPATA19, SPATA21, SPATA22, SPATA31D1, SPCS2, SPINK5, SPMIP8, SPRED1, SPRY1, SPTA1, SPTBN4, SPTBN5, SRCIN1, SREBF1, SRGAP1, SRP68, SRPX2, SS18L1, SSBP2, SSC5D, SSX1, ST3GAL1, ST6GALNAC4, ST8SIA1, ST8SIA2, STARD8, STK11IP, STK39, STOM, STPG2, STRADA, STXBP5, SUCO, SULF1, SUN5, SV2C, SVOPL, SWAP70, SYCE1L, SYN1, SYNC, SYNE1, SYNPO2, SYT15, SYT5, TAF1B, TAF1L, TAGLN2, TAOK2, TAPBPL, TASOR2, TAT, TBC1D23, TBC1D24, TBC1D9, TBX22, TBXA2R, TCERG1, TCERG1L, TCF4, TCF7L2, TCOF1, TCP11, TDRD1, TDRKH, TEAD2, TECTA, TEKT4, TENM1, TENM2, TENM4, TERF1, TESPA1, TET1, TET3, TEX13C, TEX15, TFAP2C, TFAP4, TFDP3, TFE3, TFPI2, TG, THOC2, THSD7A, TICRR, TIGD4, TKTL1, TLN2, TLX1, TMCC2, TMEM109, TMEM115, TMEM117, TMEM128, TMEM130, TMEM132A, TMEM132D, TMEM17, TMEM178B, TMEM185A, TMEM268, TMPRSS13, TMPRSS15, TNFRSF1B, TNFRSF6B, TNFSF10, TNFSF14, TNKS, TNNC1, TNS3, TOGARAM1, TOM1L1, TOP1, TPCN1, TPCN2, TPD52L2, TPRN, TPSD1, TRAF3, TRIM47, TRIM55, TRIM66, TRIM67, TRIM69, TRIO, TRPA1, TRPC5OS, TRPC6, TRPM1, TRPM6, TRPM7, TRPS1, TRPV5, TRRAP, TSHZ2, TSLIG3A, TSPEAR, TSPYL6, TSR1, TTC14, TTC24, TTC7A, TTLL5, TTN, TTPAL, TTYH3, TUBA3D, TULP4, TXLNB, TYRP1, UBE2O, UBL7, UBQLNL, UBR5, UBXN4, UBXN6, UGT3A2, ULK1, UMOD, UNC5B, UNC5D, UNC79, UNC80, URGCP, USB1, USF3, USH1C, USH2A, USP24, USP32, USP38, USP5, UTP4, UTRN, VANGL1, VILL, VIM, VKORC1L1, VLDLR, VMO1, VPS13A, VPS13C, VPS39, VSNL1, VSX1, VWA3B, VWCE, WAPL, WASF1, WASF3, WBP1, WDFY4, WDHD1, WDR20, WDR3, WDR33, WDR49, WDR86, WDR87, WHAMM, WIF1, WNK2, WNT10B, WSB1, WWC3, XIRP1, XIRP2, XPNPEP2, XPO6, XPO7, XRRA1, YJU2, ZBTB17, ZBTB2, ZBTB35, ZC3H3, ZC3HC1, ZCCHC7, ZDBF2, ZEB2, ZER1, ZFHX3, ZFHX4, ZFP1, ZFP36L2, ZFP64, ZFR2, ZGPAT, ZMIZ1, ZMYND19, ZNF135, ZNF154, ZNF174, ZNF184, ZNF20, ZNF208, ZNF268, ZNF275, ZNF292, ZNF324, ZNF337, ZNF341, ZNF343, ZNF345, ZNF404, ZNF426, ZNF469, ZNF470, ZNF507, ZNF516, ZNF541, ZNF546, ZNF563, ZNF574, ZNF577, ZNF585A, ZNF585B, ZNF592, ZNF594, ZNF605, ZNF606, ZNF627, ZNF644, ZNF646, ZNF654, ZNF667, ZNF671, ZNF691, ZNF713, ZNF721, ZNF730, ZNF732, ZNF746, ZNF786, ZNF804A, ZNF813, ZNF839, ZNF843, ZNF880, ZNF91, ZNRD2, ZPR1, ZRANB1, ZSCAN1, ZSCAN10, ZSCAN4, ZYG11A, ZZEF1
Column: 13073_2019_654_MOESM2_ESM.xlsx-HT55_tsv-gene_name

Paper: PMC6599263 (part 7 of 14)
